Paper: PMC5476950
Source: Rummagene, which extracts columns of genes from supplementary tables. Genes are given as human symbols even where the study used another organism, and not in the table's order.

Column: CG-18-236.nxml--Unnamed_0
Caption: **1**  DNA mutations and RNA gene expression as genetic markers of PСEarly PC diagnostic markersmtDNAPCA3TMPRSS2:ERGSPOPFOXA1CHD1PTENMarkers of CRPC and anticancer drug resistanceARHSD3B1ZBTB16IDH1Markers of metastatic PC, CRPC progression, and NEDTP53RB1AURKAMYCNNCOA1PTK2YWHAZ
Genes (15): AR AURKA CHD1 FOXA1 HSD3B1 IDH1 MYCN NCOA1 PTEN PTK2 RB1 SPOP TP53 YWHAZ ZBTB16
